Gene lists read by software from the paper's tables and supplementary files (Rummagene). Names were converted to human gene symbols, whatever the organism studied; row order is not kept.

Genes (2194): A2ML1, A4GALT, A4GNT, AAAS, AAMDC, AARS2, AARSD1, AASDH, ABAT, ABCA10, ABCA2, ABCA3, ABCC11, ABCC4, ABCC5, ABCC6, ABCD4, ABHD1, ABHD10, ABHD11, ABHD14A, ABHD17A, ABRA, ACACA, ACACB, ACAD9, ACADS, ACAN, ACAT2, ACIN1, ACO2, ACOT4, ACP4, ACP5, ACSF3, ACSL1, ACTL7A, ACTL7B, ACTL8, ACTMAP, ACTN1, ACTRT2, ACVR1, ADA2, ADAM15, ADAM21, ADAMTS10, ADAMTS13, ADAMTS17, ADAMTS2, ADAMTS4, ADAMTS7, ADAMTS8, ADAMTSL3, ADARB1, ADARB2, ADCK2, ADCK5, ADCY10, ADCY6, ADCY7, ADCY9, ADGB, ADGRA1, ADGRB1, ADGRB2, ADGRD1, ADGRE1, ADGRE3, ADGRF3, ADGRG1, ADGRG4, ADGRG5, ADGRV1, ADNP2, ADRB2, ADRM1, AFP, AGFG2, AGMAT, AGPAT5, AGT, AGXT, AHNAK2, AHSG, AIF1L, AIFM2, AIP, AJAP1, AKAP11, AKAP12, AKAP13, AKAP5, AKAP6, AKNA, AKR1C3, ALDH16A1, ALDH3A1, ALDH3B2, ALDH4A1, ALG1, ALMS1, ALOX15B, ALPG, ALPK2, ALPK3, ALPP, AMACR, AMH, AMPD2, ANAPC2, ANGEL2, ANK1, ANK2, ANKK1, ANKLE1, ANKLE2, ANKMY1, ANKRD12, ANKRD18B, ANKRD27, ANKRD30B, ANKRD31, ANKRD33, ANKRD35, ANKRD52, ANKRD6, ANKS1B, ANLN, ANO1, ANO7, ANXA9, APBB3, APC, APCDD1, APIP, APOBEC3H, APOBR, APOC3, APOL1, APOL5, AQP11, AQP12B, AQP7, ARAP3, ARC, ARFGAP2, ARFGAP3, ARFGEF3, ARFRP1, ARHGAP17, ARHGAP23, ARHGAP24, ARHGAP26, ARHGAP30, ARHGAP39, ARHGAP45, ARHGEF10, ARHGEF10L, ARHGEF11, ARHGEF15, ARHGEF16, ARHGEF19, ARHGEF26, ARHGEF37, ARID3A, ARID3B, ARL10, ARL11, ARL5C, ARMC5, ARPC1B, ARSD, ARSF, ARSH, ARSL, ART5, ARVCF, ASAP2, ASB2, ASB6, ASIC4, ASNSD1, ASPRV1, ASTL, ASTN1, ASTN2, ATF7IP, ATF7IP2, ATG2A, ATG2B, ATMIN, ATOH1, ATOSB, ATP10A, ATP12A, ATP13A2, ATP2A3, ATP2B1, ATP2B2, ATP2B3, ATP2C2, ATP6V0A2, ATP7B, ATP8B2, ATXN1L, AURKC, AVPI1, AXIN1, AXL, B3GLCT, B3GNT4, B3GNT8, B4GALNT2, B4GALNT4, B4GALT2, BABAM1, BAG3, BANP, BBOF1, BBS2, BBS4, BCAM, BCL11A, BCL11B, BCL2A1, BCL2L13, BCL2L15, BCOR, BCR, BDP1, BEND5, BEST1, BGN, BICRA, BIRC5, BOC, BPI, BPIFB4, BRCA2, BRDT, BRICD5, BSG, BSN, BTBD8, BTN1A1, C10orf67, C10orf71, C11orf42, C11orf68, C12orf43, C12orf60, C17orf58, C18orf21, C19orf53, C19orf73, C1QA, C1QC, C1orf159, C1orf174, C21orf58, C22orf42, C3, C3orf18, C4orf33, C4orf50, C5AR1, C5orf47, C6orf141, C7orf57, C8orf48, CA14, CA6, CABLES2, CABYR, CACNA1A, CACNA1B, CACNA1C, CACNA1D, CACNA1E, CACNA1G, CACNA1H, CACNA1S, CACNB3, CADM3, CALCA, CALML5, CAMK2B, CAMTA1, CAND2, CAPN10, CAPN14, CAPN15, CARD9, CARF, CARS2, CASKIN2, CASP10, CASQ2, CATIP, CATSPER1, CBFA2T2, CBR1, CBX8, CCDC110, CCDC136, CCDC154, CCDC17, CCDC170, CCDC171, CCDC18, CCDC30, CCDC40, CCDC51, CCDC57, CCDC61, CCDC88B, CCDC88C, CCDC9, CCDC91, CCKAR, CCM2, CCNT2, CCP110, CCT6B, CCT8L2, CD151, CD2, CD300E, CD300LG, CD33, CD82, CD8B, CDC123, CDC27, CDC42EP1, CDC5L, CDCP1, CDCP2, CDH11, CDH23, CDH24, CDH3, CDH4, CDHR1, CDHR2, CDK12, CDK13, CDT1, CEACAM16, CEACAM18, CELA3A, CELF4, CELSR1, CELSR2, CEMIP, CENPF, CEP126, CEP128, CEP164, CEP250, CEP290, CEP295, CEP350, CEP55, CEP72, CEP78, CEP85, CERCAM, CERS3, CFAP157, CFAP46, CFAP69, CFHR3, CFHR5, CFTR, CHAF1A, CHAT, CHCHD10, CHD1, CHDH, CHGB, CHID1, CHRNE, CHTF18, CIBAR2, CIDEC, CIITA, CILP2, CIMIP2C, CIMIP6, CINP, CITED1, CKAP2, CKB, CLCN7, CLDN10, CLEC1A, CLMP, CLPTM1, CMKLR2, CNNM1, CNNM2, CNOT6, CNPPD1, CNR2, CNTLN, CNTRL, CNTROB, COASY, COL15A1, COL17A1, COL18A1, COL20A1, COL24A1, COL26A1, COL27A1, COL2A1, COL4A2, COL5A3, COL6A3, COL6A5, COLEC12, COPS7A, CORO1A, CORT, CPA4, CPAMD8, CPEB3, CPOX, CPPED1, CPSF7, CPXCR1, CPXM2, CPZ, CR2, CRABP1, CRACD, CRB2, CRISPLD2, CRNKL1, CROCC, CRTAM, CRYBB3, CRYBG3, CRYGB, CRYGD, CSF1, CSF2RB, CSF3, CSPG4, CSRNP1, CST2, CST3, CSTPP1, CTBP2, CTC1, CTSB, CTSD, CTSH, CTU2, CUEDC1, CUX1, CUX2, CWH43, CXCL16, CXXC1, CXorf58, CYBRD1, CYFIP1, CYP11B2, CYP20A1, CYP2A6, CYP2D6, CYP2J2, CYSLTR1, CYTH3, DAAM1, DACT1, DAG1, DAW1, DCANP1, DCHS2, DCPS, DCSTAMP, DDB2, DDI1, DDX53, DDX60L, DEF6, DENND1A, DENND1C, DENND2A, DENND2B, DENND4C, DEPDC5, DEPTOR, DEUP1, DGCR6, DGCR6L, DGKA, DGKE, DGLUCY, DHCR7, DHDH, DHX57, DIDO1, DIP2C, DKC1, DKK1, DLC1, DLG5, DLGAP2, DLK1, DMAC2, DMGDH, DMKN, DMRTB1, DMXL2, DNAAF1, DNAAF5, DNAH11, DNAH12, DNAH14, DNAH17, DNAH3, DNAI2, DNAI7, DNAJA1, DNAJB5, DNAJC11, DNAJC25, DNAJC30, DNAJC6, DNHD1, DNM1, DNMT1, DOC2B, DOCK1, DOCK6, DOP1B, DPYSL4, DRAXIN, DRC2, DRC4, DRD3, DSEL, DSG4, DSP, DSPP, DST, DTL, DTX3L, DTX4, DUSP5, DUSP6, DVL1, DYDC2, DYNC2H1, DYNC2I1, DYNC2I2, DYSF, EBF2, EBLN2, ECE2, ECHDC3, EDA2R, EDAR, EDDM3A, EEF1D, EFCAB13, EFCC1, EFEMP2, EFR3B, EHBP1L1, EHD1, EIF1AX, EIF3G, EIF5B, ELAVL3, ELF3, ELFN2, ELSPBP1, EMILIN2, EN2, ENOSF1, ENPP7, ENTPD8, ENTR1, ENTREP2, EP400, EPB41L1, EPB41L4B, EPCAM, EPHA1, EPHA10, EPHA2, EPHB4, EPN3, EPPK1, EPX, ERCC5, ERI2, ERN1, ESPL1, ESYT2, ETAA1, ETV7, EVC, EVC2, EVI5L, EVPL, EXD1, EXD3, EXO1, EXOC3L2, EXOC4, EXOSC2, F2, F2RL1, FA2H, FAAP100, FAAP24, FABP6, FAH, FAM110A, FAM13B, FAM149A, FAM151A, FAM161B, FAM170B, FAM180B, FAM186B, FAM187B, FAM193B, FAM20A, FANCE, FANCI, FARP2, FASN, FASTKD5, FAT2, FAT3, FAT4, FBLIM1, FBLN2, FBN3, FBRSL1, FBXO16, FBXO17, FBXO25, FBXO39, FBXO44, FCAR, FCGBP, FCHO1, FCHSD1, FCMR, FCRLA, FCRLB, FDX2, FERMT1, FES, FFAR1, FGF18, FGF21, FGFBP2, FGFR4, FHAD1, FHOD3, FIP1L1, FIRRM, FKTN, FLRT1, FN1, FN3K, FNDC1, FNDC11, FNDC8, FOXA1, FOXB1, FOXD4, FREM2, FREM3, FRMD1, FRMD6, FRRS1, FRS2, FSIP2, FUT3, FUT7, FZD5, GAA, GAB4, GABRD, GAL3ST3, GALNT18, GALNT8, GALR1, GAREM2, GARIN1A, GARIN4, GARIN5B, GARRE1, GATA2, GATA5, GATD3, GBF1, GBX1, GCGR, GCN1, GDF15, GDPD5, GEMIN4, GFER, GGA2, GGCT, GIGYF1, GIMAP2, GIPR, GJA3, GJB7, GJD2, GLI1, GLI2, GLI3, GLRA2, GLYR1, GMEB2, GMPPA, GNB1L, GNG8, GNLY, GOLGA4, GOLGA5, GOSR2, GOT2, GP6, GPATCH1, GPER1, GPLD1, GPR101, GPR108, GPR146, GPR148, GPR149, GPR153, GPR174, GPR37, GPR55, GPR85, GPRIN2, GPSM1, GREB1, GREB1L, GRIK4, GRIN1, GRK4, GRM6, GRM7, GRWD1, GSAP, GSDMA, GSE1, GSTZ1, GSX2, GUCA1B, GUCY1A1, GUK1, GYG2, GZMA, H6PD, HABP2, HACL2, HAP1, HAPLN3, HAS3, HCFC1, HCN4, HDAC10, HEATR1, HECW1, HEG1, HELB, HEMK2, HHAT, HHIPL2, HINFP, HIP1R, HIVEP3, HK1, HLA-DQB1, HMBS, HMGCL, HMGN4, HMMR, HNF1A, HNRNPF, HNRNPM, HOXA7, HOXA9, HOXB3, HPS1, HS3ST1, HS3ST6, HSBP1L1, HSD3B1, HSP90AB1, HSPB7, HSPG2, HTR1A, HYKK, IBSP, IBTK, ICA1, ICAM1, ICAM3, ICE1, ICOSLG, IDI2, IFIT2, IFNK, IFNL2, IFT54, IFT74, IGDCC4, IGFBP2, IGFN1, IGHMBP2, IGSF10, IGSF5, IGSF9B, IHO1, IKBKE, IL10RA, IL16, IL17RE, IL1RN, IL33R, IL4R, ING1, INMT, INPP4A, INPP5A, INPP5E, INPP5J, INS-IGF2, INSL4, INTS1, INTS6L, INTS9, INVS, IQCN, IQGAP2, IQSEC1, IRAG1, IRAK2, IRAK4, IRF2BP1, ISG20, ISL1, ISM2, ITGA4, ITGA9, ITGAX, ITGB2, ITGB4, ITM2C, ITPR3, ITPRIPL1, IYD, IZUMO2, JADE2, JAG1, JARID2, JMJD4, JMJD7-PLA2G4B, JSRP1, KANK1, KANK4, KATNAL2, KATNB1, KATNIP, KCNE4, KCNF1, KCNG4, KCNH3, KCNJ12, KCNJ2, KCNK10, KCNK15, KCNN2, KCNN3, KCNV2, KCTD20, KDELR2, KDM2B, KDM4E, KDM5B, KDM6B, KEAP1, KHDC3L, KHDRBS2, KHK, KIAA0586, KIAA1328, KIAA1614, KIAA1755, KIF19, KIF1A, KIF20B, KIF25, KIF26A, KIF2B, KIF2C, KIF3C, KIF7, KIFBP, KLF16, KLF17, KLHDC7A, KLHL17, KLHL25, KLHL29, KLHL30, KLHL33, KLHL40, KLHL7, KLK10, KLK14, KLK4, KLK7, KLK9, KNL1, KPNA7, KRABD3, KREMEN1, KRI1, KRT12, KRT2, KRT32, KRT35, KRT36, KRT37, KRT38, KRT5, KRT71, KRT83, KRT84, KRTAP1-4, KRTAP24-1, KRTAP5-10, KRTAP5-4, KRTAP9-1, KSR2, KXD1, KY, L3MBTL3, LAD1, LAMA2, LAMA3, LAMA5, LAMB4, LAMC3, LAMP5, LARGE1, LARP6, LASP1, LATS2, LBX2, LCT, LDLRAP1, LEPROTL1, LGMN, LGR6, LHB, LHPP, LIAT1, LILRA4, LIMD1, LIMK2, LINS1, LITAF, LMAN1L, LMBR1, LMF1, LMF2, LMO2, LMO7, LMTK1, LMTK2, LMX1B, LONP1, LPAR2, LRG1, LRIT2, LRP1, LRP2, LRP3, LRP5, LRP8, LRRC27, LRRC43, LRRC46, LRRC52, LRRC56, LRRC8E, LRRIQ1, LRRIQ4, LRRK1, LRRN1, LRRN2, LRRN4, LRTM3, LSG1, LSM3, LSP1, LSR, LTBP4, LTF, LTK, LXN, LY9, LY96, LYPD2, LYPD5, MACF1, MAD2L1BP, MAF1, MAG, MAGEA10, MAGEA11, MAGEA4, MAGEC3, MAK16, MAMDC4, MAML2, MAML3, MAMLD1, MAN1A1, MAN2B2, MAP10, MAP1B, MAP1LC3B2, MAP2K2, MAP3K19, MAP3K4, MAP7, MAPK11, MAPK13, MAPK15, MAPKBP1, MARCHF2, MARCHF4, MAT1A, MBD3L1, MBOAT1, MBTPS1, MC1R, MCC, MCHR1, MCM3AP, MCM5, MCM7, MCOLN2, MDGA1, MDN1, MED12, MED16, MED9, MEFV, MEGF11, MEGF6, MELK, MEN1, MEP1A, MEPCE, METTL22, METTL2A, METTL4, MEX3C, MFHAS1, MGAM, MGAT1, MGAT5B, MGME1, MIA2, MIA3, MICAL2, MIDEAS, MIEF2, MINAR1, MINDY1, MINK1, MLC1, MLKL, MLST8, MMP14, MMP19, MMP27, MMP9, MMRN2, MMS19, MOB3C, MOCOS, MOCS3, MON1A, MORN4, MPHOSPH10, MPP2, MPP3, MPPE1, MPPED1, MRGPRE, MRGPRX2, MRM3, MROH6, MROH7, MRPL23, MRPL28, MRPL41, MRPL9, MRPS10, MRPS9, MS4A14, MS4A15, MSANTD3, MSGN1, MST1, MSX2, MT4, MTCL1, MTG2, MTHFD1, MTMR11, MTMR4, MTNAP1, MTR, MTRF1L, MTRR, MUC16, MUC2, MUC20, MUC4, MUC5B, MYBL2, MYBPC2, MYCBPAP, MYH13, MYH14, MYH7, MYH7B, MYH9, MYLK2, MYMK, MYO16, MYO18A, MYO18B, MYO1C, MYO7B, MYO9B, MYOM2, MYOM3, MYOZ3, MYPN, MYRF, MYRIP, MYT1L, N4BP3, NAA38, NAA60, NACAD, NAGPA, NAP1L5, NAPRT, NARF, NASP, NAT2, NAV2, NAXE, NBEAL2, NCAN, NCAPD2, NCOR2, NCR1, NDC80, NDEL1, NDUFA11, NDUFC2, NEB, NECAB3, NECTIN1, NEFM, NEO1, NEUROG2, NFATC1, NFKB2, NHERF4, NIBAN1, NIBAN2, NID2, NIPAL4, NIPBL, NISCH, NKAIN4, NKTR, NLGN1, NLGN2, NLRC4, NLRC5, NLRP12, NLRP13, NLRP2, NLRP3, NLRP4, NLRP5, NLRP7, NLRP8, NLRP9, NLRX1, NMRAL1, NMUR2, NOA1, NOC2L, NOD1, NOD2, NODAL, NOLC1, NOP14, NOP56, NOS2, NOTCH1, NOTCH3, NPC1, NPC1L1, NPHS1, NPHS2, NPTX1, NPY, NR1H3, NRCAM, NRK, NRP2, NSD1, NSRP1, NSUN4, NTRK2, NUB1, NUDT12, NUDT16, NUDT22, NUMA1, NUP153, NUP155, NUP160, NUP210, NUP214, NUP43, NWD1, OAS3, OASL, OBSCN, OBSL1, OCA2, ODAD1, ODF1, ODF2, ODF4, OGFOD2, OLFM1, OLFM2, OLFML2A, OMA1, OPLAH, OPN4, OPTN, OR10A6, OR10AG1, OR10G3, OR10S1, OR10X1, OR11L1, OR13G1, OR13H1, OR14A16, OR1B1, OR1C1, OR1I1, OR1L8, OR1M1, OR1N1, OR1N2, OR2AE1, OR2B11, OR2C1, OR2D2, OR2K2, OR2S2, OR2Y1, OR4A5, OR4C11, OR4C16, OR4K1, OR4K2, OR4X1, OR51B2, OR51B5, OR51F1, OR51I1, OR51Q1, OR51V1, OR52B4, OR52E2, OR52R1, OR56A4, OR5AS1, OR5B17, OR5B2, OR5B3, OR5H14, OR5I1, OR5M10, OR5M11, OR5M3, OR5T1, OR5T2, OR5W2, OR6C70, OR6K6, OR6N1, OR6P1, OR6S1, OR7A17, OR7G1, OR7G3, OR8B4, OR8D1, OR8U3, ORAI1, OSBP2, OSCAR, OTOGL, OTOP1, OTOP3, OTUD6B, OVGP1, OXA1L, OXER1, P2RY13, P2RY2, PADI4, PAG1, PAIP2B, PALMD, PAPLN, PAPOLB, PAQR6, PAQR9, PARP10, PARP4, PARVA, PARVG, PASD1, PASK, PATL2, PATZ1, PAX2, PAX9, PAXIP1, PBXIP1, PCARE, PCDH1, PCDH12, PCDHAC1, PCDHAC2, PCDHB10, PCDHB16, PCDHB4, PCDHB5, PCDHB6, PCDHB8, PCDHGA1, PCDHGA8, PCDHGB1, PCDHGB4, PCDHGC3, PCDHGC4, PCNT, PCNX3, PCSK7, PCSK9, PCTP, PDCD1, PDE2A, PDE6A, PDE6C, PDE9A, PDHA1, PDIA2, PDK2, PDLIM4, PDZD2, PDZRN4, PEAR1, PELO, PEX11G, PFAS, PFKP, PGBD3, PGM5, PHACTR4, PHC1, PHETA2, PHF19, PHKG1, PHRF1, PHTF2, PHYHIP, PI4KB, PIEZO1, PIEZO2, PIGB, PIGC, PIGF, PIGR, PIGZ, PIH1D1, PIK3AP1, PIKFYVE, PILRB, PIM1, PIM3, PIP4K2B, PITPNM1, PITRM1, PKD1, PKD1L2, PKMYT1, PKNOX1, PKP1, PLA2G4A, PLA2G4D, PLAT, PLCB3, PLCD3, PLEC, PLEKHA5, PLEKHG1, PLEKHG2, PLEKHG6, PLEKHH1, PLEKHH2, PLIN1, PLIN4, PLK2, PLOD2, PLPP4, PLSCR3, PLXNA1, PLXNA4, PLXNB2, PLXND1, PMF1, PML, PNMA8A, PNN, PNO1, PNPLA7, PODN, POLE, POLH, POLI, POLQ, POLR3B, POM121L12, POMGNT2, POR, POU6F2, PPAN-P2RY11, PPARGC1B, PPFIA3, PPFIA4, PPFIBP2, PPM1M, PPP1R14B, PPP1R21, PPP1R36, PPP1R3A, PPP1R3G, PPP5C, PPP6C, PPP6R2, PPRC1, PRAME, PRDM8, PRELP, PRF1, PRG2, PRICKLE2, PRICKLE4, PRIMA1, PRKCB, PRKCG, PRMT2, PRMT2IP, PRMT7, PRNP, PRODH, PROKR2, PROZ, PRPF19, PRPF8, PRPH2, PRR23A, PRR30, PRR5L, PRRC2B, PRRG2, PRRT2, PRSS36, PRSS38, PRUNE2, PSAPL1, PSCA, PSEN2, PSMC6, PSMD13, PSMD5, PSMD8, PSPH, PTCH2, PTGDS, PTGES2, PTH2R, PTPN12, PTPN21, PTPN23, PTPN5, PTPRF, PTPRN2, PTPRS, PTX4, PUDP, PUM1, PVRIG, PWWP2B, PXDNL, PYROXD1, QSOX2, R3HCC1L, RAB38, RABEP1, RABL6, RAD21L1, RAD50, RADIL, RAI1, RAP1GAP2, RAPGEF1, RAPGEF3, RASGRF2, RASL12, RAVER1, RBBP6, RBM19, RBM20, RBM27, RBM33, RBM34, RBM47, RBMS2, RBMXL2, RBMXL3, RCBTB1, RECK, RECQL5, REM1, RERE, RESF1, REST, RET, RFWD3, RFX5, RFX8, RGL3, RGS3, RHBDF2, RHBDL2, RHOD, RHPN2, RIBC2, RIC8A, RIF1, RILPL1, RIN3, RIPK4, RIPOR3, RIT1, RMI1, RNASET2, RNF123, RNF213, RNF40, RNH1, ROBO4, ROR1, ROR2, RP1L1, RPGRIP1, RPH3AL, RPS16, RPS20, RPS26, RPS4X, RPS5, RPS6, RPS6KA2, RPTOR, RRAS, RREB1, RRM1, RRP12, RRP7A, RTL1, RTL4, RTL8B, RTP4, RUFY1, RUFY4, RUSC2, RUVBL2, S100Z, SACK1F, SACK1H, SACS, SALL2, SALL4, SAMD15, SAMD5, SARDH, SARM1, SART1, SAXO4, SAXO5, SBK2, SBNO2, SBSPON, SCAI, SCAP, SCARF1, SCN10A, SCNN1B, SCRIB, SCRN2, SDCCAG8, SDHA, SDK1, SDK2, SEC14L4, SEC14L5, SEC14L6, SEC16A, SEMA4B, SEMA5A, SENP8, SERPINA7, SERPINB2, SERPINB7, SERPINB8, SERPINB9, SERPINF1, SETD1B, SETDB2, SEZ6L, SF3B2, SFI1, SFRP2, SGCZ, SGO2, SH2B1, SH2D2A, SH2D3C, SH3BP2, SH3BP4, SH3PXD2A, SH3RF2, SH3TC1, SH3TC2, SHISAL1, SHMT1, SHROOM3, SIGIRR, SIGLEC11, SIGLEC16, SIM2, SIRAL2, SIRT7, SIX6, SKIL, SLC12A5, SLC12A8, SLC13A3, SLC13A4, SLC15A3, SLC15A4, SLC18A3, SLC19A1, SLC22A12, SLC22A16, SLC22A7, SLC25A10, SLC27A4, SLC28A1, SLC2A14, SLC30A9, SLC34A2, SLC35C1, SLC35G2, SLC36A3, SLC38A12, SLC38A2, SLC39A12, SLC39A13, SLC39A4, SLC41A3, SLC45A4, SLC46A2, SLC4A3, SLC52A3, SLC5A11, SLC7A10, SLC7A3, SLC7A7, SLC9A4, SLCO1C1, SLCO2A1, SLCO2B1, SLCO4A1, SLF2, SLFNL1, SLIT3, SLITRK2, SLK, SLX9, SMARCA5, SMC4, SMCR8, SMG6, SMG8, SMIM29, SMOX, SMR3B, SMTN, SMTNL2, SMYD3, SMYD4, SNAI3, SNAP47, SNED1, SNN, SNX8, SOCS6, SOHLH1, SOX21, SP2, SPAG1, SPANXN1, SPATA13, SPATA2, SPATA20, SPATA31E1, SPATA33, SPECC1, SPECC1L, SPEN, SPESP1, SPG7, SPMIP8, SPOCD1, SPRYD4, SPTA1, SPTAN1, SPTB, SPTBN4, SPTBN5, SRARP, SRP72, SRPK1, SRRM2, SRRM4, SRRT, SRSF2, SSH1, SSTR5, ST14, ST6GAL2, ST8SIA4, STAB1, STAB2, STAP2, STARD13, STK10, STK17A, STK31, STK33, STOX2, STXBP2, SULT2B1, SUMF1, SUN1, SUPT5H, SUPT6H, SUPT7L, SV2C, SVEP1, SVIL, SWAP70, SYK, SYN2, SYNE1, SYNE2, SYNE3, SYNE4, SYNGR4, SYNM, SYT11, SYT15, SYT3, SYT8, SYTL1, SYTL3, TACC2, TACSTD2, TAF1C, TAF3, TAF4B, TAGLN, TAL1, TAMM41, TANC1, TAOK1, TAS1R2, TAS2R38, TAS2R42, TAS2R5, TASL, TASOR, TASOR2, TBC1D1, TBC1D2, TBC1D25, TBC1D8, TBCC, TBCD, TBL3, TBX4, TBXA2R, TCF20, TCF25, TCF4, TECR, TECTA, TEKT3, TELO2, TENM2, TES, TESK1, TET1, TEX55, TFB1M, TFIP11, TGFBRAP1, TGM6, TGS1, TH, THAP10, THAP4, THEMIS2, THRAP3, THSD7B, THUMPD3, TIAM2, TIGD2, TIMELESS, TIRAP, TJAP1, TJP2, TJP3, TK1, TKFC, TLDC2, TLN2, TLR3, TLR8, TMA16, TMC3, TMC4, TMC6, TMC8, TMCC2, TMCO4, TMCO6, TMED10, TMED2, TMED4, TMEM108, TMEM128, TMEM132A, TMEM132C, TMEM132D, TMEM177, TMEM181, TMEM198, TMEM201, TMEM25, TMEM270, TMEM38B, TMEM44, TMEM51, TMEM61, TMEM86B, TMEM9, TMEM91, TMEM94, TMIGD2, TMPRSS12, TMPRSS13, TMPRSS3, TMPRSS5, TMPRSS6, TMPRSS9, TMUB2, TNFAIP3, TNFRSF11A, TNFRSF13B, TNFRSF17, TNFRSF19, TNFRSF1B, TNFSF12, TNFSF14, TNFSF15, TNIP2, TNK1, TNKS, TNN, TOB1, TOGARAM2, TOP6BL, TOR2A, TOR3A, TP53, TP73, TPD52L3, TPO, TPPP, TPSG1, TPST2, TRAF7, TRAFD1, TRAP1, TRAPPC9, TRDN, TREX1, TRH, TRIM17, TRIM2, TRIM22, TRIM3, TRIM34, TRIM51, TRIM56, TRIM66, TRIM69, TRIO, TRIOBP, TRIP10, TRIT1, TRMO, TRNAU1AP, TRPC6, TRPM4, TRRAP, TSC2, TSC22D1, TSEN15, TSHZ1, TSKU, TSPAN32, TSSC4, TTC16, TTC3, TTC39A, TTF2, TTI2, TTLL1, TTLL4, TTLL8, TTLL9, TTN, TTYH1, TTYH2, TUBGCP3, TUBGCP6, TULP2, TXNDC15, TXNDC2, TXNRD2, TYK2, TYW2, UAP1L1, UBASH3A, UBQLN3, UBR4, UBR7, UBXN6, UCK1, UCMA, UCN3, UCP2, UFSP1, ULK1, ULK3, ULK4, UMODL1, UNC13A, UNC13D, UNKL, UPK3A, URB1, URGCP, USH1G, USHBP1, USO1, USP10, USP17L2, USP2, USP20, USP26, USP29, USP33, USP36, USP44, USP45, USP48, USP49, USP53, VASH2, VAV2, VCAN, VCF1, VCL, VEZT, VMA12, VNN1, VPS18, VPS50, VPS9D1, VSIG10L, VTN, VWA3B, VWA5B1, VWF, WDFY4, WDR1, WDR25, WDR36, WDR43, WDR62, WDR73, WDR87, WDR91, WDR93, WHRN, WIPF1, WNK1, WNK2, WRAP73, WWC1, WWP2, XAB2, XAF1, XIRP1, XIRP2, XKR9, XPC, XRCC1, XRCC6, YEATS4, YIF1B, YWHAB, ZACN, ZAN, ZBED4, ZBTB40, ZBTB42, ZBTB49, ZBTB7B, ZC3H12D, ZC3H15, ZC3HAV1, ZCCHC14, ZEB1, ZFAND5, ZFHX3, ZFP36L2, ZFP41, ZFP62, ZFP90, ZFTRAF1, ZFYVE16, ZFYVE26, ZFYVE28, ZMYM1, ZNF10, ZNF100, ZNF138, ZNF141, ZNF142, ZNF143, ZNF181, ZNF185, ZNF205, ZNF208, ZNF214, ZNF215, ZNF227, ZNF229, ZNF239, ZNF280A, ZNF292, ZNF302, ZNF319, ZNF324, ZNF333, ZNF358, ZNF382, ZNF384, ZNF407, ZNF41, ZNF423, ZNF429, ZNF454, ZNF467, ZNF469, ZNF480, ZNF487, ZNF512B, ZNF530, ZNF532, ZNF534, ZNF536, ZNF543, ZNF554, ZNF567, ZNF568, ZNF57, ZNF574, ZNF579, ZNF598, ZNF606, ZNF608, ZNF623, ZNF627, ZNF639, ZNF646, ZNF667, ZNF671, ZNF681, ZNF687, ZNF695, ZNF7, ZNF701, ZNF71, ZNF714, ZNF716, ZNF724, ZNF737, ZNF74, ZNF770, ZNF777, ZNF778, ZNF804A, ZNF830, ZNF831, ZNF835, ZNF860, ZNF862, ZNF880, ZNF92, ZNRF4, ZP3, ZSCAN18, ZSCAN5C, ZZEF1
Column: pone.0101412.s007.xls-Suprarrenal-Unnamed_3
Caption: at a depth of 20 reads per SNV (all these SNVs are supplied in **file S1**)  Tables containing all tissue-specific SNVs from individual C.(XLS)  Click here for additional data file

Paper: PMC4077829 (part 10 of 15)
